Paper: PMC10956971
Source: Rummagene, which extracts columns of genes from supplementary tables. Genes are given as human symbols even where the study used another organism, and not in the table's order.

Column: medi-103-e37549.nxml-Table_3-Gene_symbol
Genes (27): AMOTL1, APLF, ARFGEF2, ASPHD1, ASXL1, BAZ1A, C6orf136, FBXW4, FNDC3B, GLIS3, KLHL24, MNT, NFAT5, PSD3, PTPN12, QSER1, RANBP9, RNF13, SEC31A, SERPINE2, TBC1D1, TNFRSF21, TNPO1, VPS13C, VPS13D, ZNF514, ZNF532

Column: medi-103-e37549.nxml-Table_5-Associated_genes
Genes (9): AMOTL1, APLF, ARFGEF2, BAZ1A, DLG1, KPNB1, PTPN12, SLF2, UHRF2
